Source: Rummagene, which extracts columns of genes from supplementary tables. Genes are given as human symbols even where the study used another organism, and not in the table's order.

Genes (17): KDM1B KDM4A KDM4B KDM5A KDM5B KDM5C KDM6A KDM6B KMT2A KMT2B KMT2C KMT2D KMT2E NSD1 SETD2 SMYD4 SRCAP
Column: ijbsv20p1452s1.pdf-8-KDM1A

Genes (6): HRAS KIT KRAS MET NF1 NRAS
Column: ijbsv20p1452s1.pdf-8-FGFR4

Genes (17): BCL6B BRD7 BRD9 DPF1 DPF2 DPF3 PBRM1 PHF10 SMARCA2 SMARCA4 SMARCB1 SMARCC1 SMARCC2 SMARCD1 SMARCD2 SMARCD3 SMARCE1
Column: ijbsv20p1452s1.pdf-8-BCL6

Paper: PMC10878157
